Paper: PMC11423133
Gene lists read by software from the paper's tables and supplementary files (Rummagene). Names were converted to human gene symbols, whatever the organism studied; row order is not kept.

Column: ERR-0018-2024.nxml-TABLE_2-Gene
Genes (48): AXIN1, NPRL3, MUC2, MICA, HYAL1, TOLLIP, ACTRT3, CR1, MYNN, TGFB1, CCN2, GMEB2, DEPTOR, MMP9, MUC5AC, STMN3, KIF15, TERT, FKBP5, LRRC34, FUT6, ZKSCAN1, MAD1L1, SPDL1, DSP, SPPL2C, HSPA1L, RTEL1, ARHGDIG, ATP11A, MAPT, PTPN14, KNL1, STN1, DNAJB4, PSKH1, ZNF462, DPP9, IVD, KANSL1, MUC5B, RAPGEF2, AKAP13, GPR157, HECTD2, MCL1, EHMT2, FAM13A

Column: ERR-0018-2024.nxml-TABLE_3-Gene
Genes (48): ARHGDIG, TGFB1, FKBP5, HECTD2, ZKSCAN1, MAD1L1, KNL1, HYAL1, SPDL1, HSPA1L, STMN3, CR1, MUC5B, GMEB2, DEPTOR, FUT6, MCL1, ACTRT3, TOLLIP, LRRC34, KIF11, TERT, MAPT, DPP9, FAM13A, AXIN1, MMP9, RAPGEF2, KIF15, NPRL3, MUC5AC, STN1, EHMT2, MICA, SPPL2C, IVD, ATP11A, DNAJB4, GPR157, PSKH1, AKAP13, MYNN, PTPN14, MUC2, CCN2, DSP, ZNF462, RTEL1
